Paper: PMC4176924
Source: Rummagene, which extracts columns of genes from supplementary tables. Genes are given as human symbols even where the study used another organism, and not in the table's order.

Column: v1.xml-Table_3-Nearest_gene
Genes (5): CHRNA3, FAM13A, HHIP, RIN3, TEAD1

Column: v1.xml-Table_4-Nearest_gene_s
Genes (5): CHRNA3, FAM13A, HHIP, RIN3, TGFB2
